Paper: PMC5328745
Source: Rummagene, which extracts columns of genes from supplementary tables. Genes are given as human symbols even where the study used another organism, and not in the table's order.

Column: main.nxml--Gene_symbol
Caption: in house panel, which covers 205,684 base pairs and 95% of targeted regions (see **Table 2**)  Lung cancer-associated 53 significantly mutated genes in targeted sequence panelAKT1AKT2AKT3ARID1AARID1BARID2ASCL4ATMBRAFCDKN2ACOBLCREBBPCTNNB1CUL3EGFREP300EPHA7ERBB2ERBB3FGFR1FGFR2FGFR3FOXP2HRASKEAP1KMT2DKRASMAP2K1METMGAMLLNF1NFE2L2NOTCH1NOTCH2NRASPIK3CAPTENRASA1RB1RBM10RIT1SETD2SLIT2SMAD4SMARCA4SOX2STK11TP53TP63TSC1TSC2U2AF1
Genes (53): AKT1 AKT2 AKT3 ARID1A ARID1B ARID2 ASCL4 ATM BRAF CDKN2A COBL CREBBP CTNNB1 CUL3 EGFR EP300 EPHA7 ERBB2 ERBB3 FGFR1 FGFR2 FGFR3 FOXP2 HRAS KEAP1 KMT2A KMT2D KRAS MAP2K1 MET MGA NF1 NFE2L2 NOTCH1 NOTCH2 NRAS PIK3CA PTEN RASA1 RB1 RBM10 RIT1 SETD2 SLIT2 SMAD4 SMARCA4 SOX2 STK11 TP53 TP63 TSC1 TSC2 U2AF1
